Paper: PMC9509561
Source: Rummagene, which extracts columns of genes from supplementary tables. Genes are given as human symbols even where the study used another organism, and not in the table's order.

Column: 12966_2022_1359_MOESM1_ESM.docx-3-; 12966_2022_1359_MOESM1_ESM.docx-4-; 12966_2022_1359_MOESM1_ESM.docx-5-
Caption: [32], was registered in the International prospective register of systematic reviews (PROSPERO; ID number: CRD42020**1**)  Additional file 1: S1. PRISMA checklist. S2. Full search strategies
Genes (16): PSMD1, RPS13, RPS15, RPS16, RPS17, RPS18, RPS19, RPS20, RPS21, RPS23, RPS24, RPS25, RPS26, RPS27, RPS28, RPS5
